Paper: PMC7018975
Source: Rummagene, which extracts columns of genes from supplementary tables. Genes are given as human symbols even where the study used another organism, and not in the table's order.

Column: 41541_2020_162_MOESM2_ESM.xlsx-Table_S1_ANOVAs-Table_S1_Results_of_two-way_repeated_measures_ANOVAs_on_cytokines_chemokines_and_growth_factors_in_serum_and_BALF; 41541_2020_162_MOESM2_ESM.xlsx-Table_S2_Serum-Table_S2_Mean_levels_and_Šidák_s_test_results_of_serum_cytokines_chemokines_and_growth_factors_NHPs_before_and_after_RT_Exposure; 41541_2020_162_MOESM2_ESM.xlsx-Table_S3_BALF-Table_S3_Mean_levels_and_Šidák_s_test_results_of_BALF_cytokines_chemokines_and_growth_factors_in_NHPs_before_and_after_RT_Exposure
Caption: Serum samples and BAL fluids collected from the study animals (three control and five huPB**1**)  Supplementary Data 1
Genes (17): CCL2, CCL5, CXCL10, CXCL11, CXCL9, EGF, HGF, IL10, IL15, IL17A, IL2, IL4, IL5, IL6, MIF, TNF, VEGFA
